Paper: PMC493269
Source: Rummagene, which extracts columns of genes from supplementary tables. Genes are given as human symbols even where the study used another organism, and not in the table's order.

Column: 1471-2407-4-35.nxml--Gene_Symbol
Caption: This analysis identified a small number of genes that matched either pattern. There were 3**6**  Genes with high expression in tissue culture samplesSTK6TUBG1ZWINTKNSL5CCNB1CDC45LCSE1LEIF3S9SNRPERBM14CKN1POLR2EDKFZP564M082ICT1GCDHATP5J2TK1
Genes (16): GCDH, CCNB1, SNRPE, ZWINT, AURKA, CSE1L, POLR2E, ERCC8, RBM14, EIF3B, MRPL58, ATP5MF, CDC45, TUBG1, KIF23, TK1
